Paper: PMC6548628
Source: Rummagene, which extracts columns of genes from supplementary tables. Genes are given as human symbols even where the study used another organism, and not in the table's order.

Column: v1.xml-Table_2-Variable
Genes (20): TP53, NF1, SOX2, MITF, RIT1, GNAS, ASXL1, ERBB2, BRAF, CD36, NRAS, U2AF1, MAP2K1, MAP2K2, RAF1, APC, CCNE1, MPL, KRAS, JAK2
